Source: Rummagene, which extracts columns of genes from supplementary tables. Genes are given as human symbols even where the study used another organism, and not in the table's order.

Genes (5): COL1A1, BGLAP, FOXA2, RUNX2, SPP1
Column: 41419_2018_Article_857.nxml--Gene
Caption: the absorbance at 260 nm (NanoDrop 2000; Thermo Fisher Scientific). Total RNA ( ≤ **1**)  Sequences of primers for quantitative real-time PCRFOXA2ALPRUNX2COL1A1OCNOPN18 S

Paper: PMC6079048
